Source: Rummagene, which extracts columns of genes from supplementary tables. Genes are given as human symbols even where the study used another organism, and not in the table's order.

Genes (1315): ABAT ABCA1 ABCB1 ABCC1 ABCC8 ABCG2 ACAN ACE ACKR3 ACKR5 ACO1 ACTN4 ADA ADA2 ADAM10 ADAM17 ADAM8 ADAMTS1 ADIPOQ ADK ADM ADM2 ADORA1 ADORA2A ADORA2B ADORA3 ADRB1 ADRB2 ADSL AFP AGER AGO2 AGT AGTR1 AGTRAP AHR AIMP1 AJUBA AKAP6 AKT1 AKT1S1 AKT2 AKT3 ALB ALDH2 ALDH3A1 ALDOA ALDOC ALKBH5 ALOX15 ALOX5AP ANGPT1 ANGPT2 ANGPT4 ANGPTL4 ANKH ANKRD37 ANXA1 ANXA2 ANXA3 APAF1 APBA3 APC APEX1 APLNR APOE APOLD1 APP AQP1 AQP4 AQP5 AREG ARG1 ARG2 ARNT ARNT2 ARRB1 ARSB ASCL2 ASL ASPH ASS1 ATF2 ATF3 ATF4 ATF6B ATG12 ATG3 ATG4B ATG4C ATG4D ATG5 ATG7 ATG9B ATM ATP1A1 ATP1B1 ATR AURKA AXL BACH1 BAD BAK1 BARD1 BAX BBC3 BCL10 BCL2 BCL2A1 BCL2L1 BCL2L11 BDKRB2 BDNF BECN1 BHLHE40 BHLHE41 BID BIRC2 BIRC3 BIRC5 BLNK BLVRA BMAL2 BMP2 BMP4 BMP7 BMPR2 BNIP3 BRAF BRCA1 BRF1 BSG BTC CA9 CAB39 CAB39L CAD CALCB CALCRL CALR CAMK2A CAMK2D CAMK2G CAMKK2 CAPG CAPN1 CAPN2 CARD11 CASP1 CASP3 CASP6 CASP7 CASP8 CASP9 CAT CAV1 CCL13 CCL19 CCL2 CCL21 CCL28 CCL4 CCL5 CCN1 CCN2 CCNB1 CCNB2 CCND1 CCND2 CCND3 CCNE1 CCNE2 CCNG1 CCNG2 CCR5 CCR7 CD14 CD164 CD19 CD24 CD34 CD36 CD38 CD40 CD44 CD59 CD82 CDC25A CDC37 CDC42 CDC42EP2 CDH1 CDK1 CDK2 CDK4 CDK6 CDKN1A CDKN1B CDKN2A CDR2 CDX2 CEBPA CEBPB CFH CFLAR CFTR CHAD CHAT CHEK1 CHEK2 CHGA CHKA CHMP4A CHRM1 CHRM2 CHRM3 CHRNA4 CHRNA7 CHRNB2 CHUK CIAO3 CIRBP CITED2 CLCA1 CLDN3 CLK2 CNMD COL11A1 COL11A2 COL18A1 COL1A1 COL1A2 COL24A1 COL27A1 COL2A1 COL3A1 COL4A1 COL4A2 COL4A3 COL4A4 COL5A1 COL5A2 COL5A3 COL6A1 COL6A3 COL6A6 COMMD1 COMP COP1 COPS5 COPS8 COQ8A COX4I1 CP CPS1 CREB1 CREB3 CREB3L1 CREB3L2 CREB3L3 CREB3L4 CREB5 CREBBP CRHR1 CRK CRKL CRP CRTC2 CRYAA CRYAB CSF1 CSF1R CSF3 CSF3R CSNK2A1 CSNK2A2 CSNK2B CTBP1 CTDNEP1 CTDSP1 CTDSP2 CTDSPL CTDSPL2 CTF1 CTNNB1 CTNNBIP1 CUL2 CX3CL1 CX3CR1 CXADR CXCL12 CXCL8 CXCR4 CXCR6 CYB5A CYB5R3 CYB5R4 CYBA CYCS CYGB CYP17A1 CYP19A1 CYP1A1 CYP1A2 CYP1B1 CYP26A1 CYP2A7 CYP2B6 CYP2C18 CYP2E1 CYP2F1 CYP2J2 CYP2U1 CYP3A4 CYP4A11 CYP4B1 CYP8B1 DDAH1 DDAH2 DDB2 DDC DDIT3 DDIT4 DDIT4L DEGS1 DEGS2 DFFA DICER1 DLK1 DLL4 DNAJA3 DNAJB6 DNM2 DPP4 DRAP1 DRD2 DRD3 DUSP1 DUSP2 DYNLT1 E2F1 E2F3 E2F4 E2F6 ECE1 EDN1 EDN2 EDNRA EDNRB EEF2 EFNA1 EFNA3 EFNA4 EFNA5 EGF EGFL7 EGFR EGLN1 EGLN2 EGLN3 EGR1 EHMT2 EI24 EIF2A EIF2AK3 EIF2S1 EIF4B EIF4E EIF4E1B EIF4E2 EIF4EBP1 ELAVL1 ELL ELOB ELOC ENG ENO1 ENO2 ENO3 ENTPD1 EP300 EPAS1 EPHA2 EPHX2 EPO EPOR ERBB2 ERBB4 ERC1 ERCC2 ERCC3 ERCC6 ERO1A ERRFI1 ESR1 ESR2 ESRRA ESRRB ESRRG ETS1 EZR F2 F2R F7 FABP1 FABP3 FABP4 FADD FAM162A FAS FASLG FASN FBLN5 FBXL14 FBXW7 FGF1 FGF10 FGF11 FGF12 FGF14 FGF17 FGF18 FGF19 FGF2 FGF21 FGF23 FGF3 FGF4 FGF5 FGF6 FGF7 FGF8 FGF9 FGFR1 FGFR2 FGFR3 FGFR4 FH FHL2 FHL3 FKBP8 FLCN FLT1 FLT4 FN1 FNDC1 FOS FOXA2 FOXM1 FOXO1 FOXO3 FOXP1 FSTL3 FURIN FZD4 G6PC1 G6PC2 GAB1 GABARAP GABARAPL1 GABARAPL2 GADD45A GADD45B GADD45G GAPDH GAS6 GAST GATA2 GATA3 GATA6 GBE1 GCH1 GCHFR GCM1 GDF10 GDF15 GH1 GIMAP1 GIMAP5 GLG1 GNB1 GNB2 GNB3 GNB4 GNB5 GNG10 GNG11 GNG13 GNG2 GNG3 GNG4 GNG7 GNG8 GNGT1 GNGT2 GPD1L GPER1 GPI GPX1 GRB2 GSK3A GSK3B GSTM1 GSTP1 GSTT1 GTSE1 GYS1 GYS2 H2AX HAAO HAMP HBB HBE1 HBG2 HBM HCRT HCRTR1 HDAC1 HDAC2 HDAC4 HDAC5 HDAC7 HDC HGF HGFAC HIF1A HIF1AN HIF3A HIGD1A HIGD1B HIGD1C HIGD2A HILPDA HIPK2 HK1 HK2 HK3 HKDC1 HLA-DQB1 HLF HMBS HMGA1 HMGB1 HMGCR HMOX1 HMOX2 HNRNPL HP HPSE HR HRAS HRH1 HSD11B2 HSF2 HSF4 HSP90AA1 HSP90AB1 HSP90B1 HSPA1B HSPA4 HSPA5 HSPA9 HSPB1 HYOU1 IBSP ICAM1 ID1 IDH1 IDH2 IDO1 IFNA5 IFNA6 IFNA7 IFNAR1 IFNAR2 IFNB1 IFNG IFNGR1 IFNGR2 IGF1 IGF1R IGF2 IGFBP1 IGFBP3 IGFBP6 IGFBP7 IKBKB IKZF1 IL10 IL11 IL15 IL17A IL18 IL1A IL1B IL1R1 IL2 IL20 IL2RA IL2RB IL3 IL4 IL4R IL6 IL6R IL7 IL7R ILK ING4 INHBA INS INSR IPO4 IPO7 IRAK4 IREB2 IRS1 ISCU ITGA1 ITGA10 ITGA11 ITGA2 ITGA2B ITGA3 ITGA4 ITGA5 ITGA6 ITGA7 ITGA8 ITGA9 ITGAM ITGAV ITGB1 ITGB2 ITGB3 ITGB4 ITGB5 ITGB6 ITGB7 ITGB8 ITPR1 ITPR2 JAG2 JAK1 JAK2 JMY JUN JUND KAT2B KCNA3 KCNA5 KCNH1 KCNH2 KCNJ8 KCNK13 KCNK2 KCNK3 KCNK9 KCNMA1 KCNMB1 KCNN2 KDM3A KDM4B KDM4C KDR KIT KITLG KLF6 KLHL20 KLRK1 KNG1 KRAS LAMA2 LAMA3 LAMA4 LAMA5 LAMB1 LAMB2 LAMB3 LAMB4 LAMC1 LAMC2 LAMC3 LCK LCN2 LCT LDHA LEP LEPR LGALS1 LGALS3 LIMD1 LMNA LONP1 LOX LOXL2 LPAR1 LPAR2 LPAR3 LPAR5 LPAR6 LRP1 LRP5 LTA LTB LTBR LY96 MAFB MALT1 MAP1LC3A MAP1LC3B MAP2K1 MAP2K2 MAP2K4 MAP3K14 MAP3K5 MAP4 MAPK1 MAPK14 MAPK3 MAPK7 MAPK8 MAPK9 MAT2A MB MCL1 MCM6 MDM2 MDM4 MET MGARP MITF MKI67 MKNK1 MKNK2 MLH1 MLST8 MMP1 MMP13 MMP14 MMP15 MMP17 MMP2 MMP3 MMP9 MNS1 MPO MSH2 MSH3 MST1R MT1A MT2A MT3 MTA1 MTDH MTF1 MTOR MUC1 MUC5AC MVP MXI1 MYB MYC MYCN MYD88 MYOCD NAMPT NBN NCAM1 NCOA1 NDN NDRG1 NDRG2 NDUFS3 NEDD8 NEDD9 NF1 NFAT5 NFATC2 NFE2L2 NFKB1 NFKB2 NFKBIA NGB NGF NGFR NKX3-1 NOL3 NOLC1 NOP53 NOS1 NOS2 NOS3 NOTCH1 NOX3 NOX4 NPEPPS NPM1 NPPA NPPB NPPC NPR1 NQO1 NR2E1 NR3C1 NR4A1 NR4A2 NR4A3 NRAS NRF1 NRN1 NRP1 NRP2 NT5C1A NTN1 OPTC ORAI1 OS9 OSM OSMR OXTR P2RX2 P2RX3 P4HA1 P4HA2 P4HA3 P4HTM PAK1 PAK2 PAK4 PAK5 PAM PARK7 PARP1 PAX2 PCGF2 PCK1 PCK2 PCNA PDCD4 PDE3A PDE5A PDGFA PDGFB PDGFC PDGFD PDGFRA PDGFRB PDHB PDIA2 PDK1 PDLIM1 PDPK1 PDPN PEPD PER2 PERP PFKFB2 PFKFB3 PFKFB4 PFKL PGF PHLPP1 PHLPP2 PI4K2A PIAS4 PIDD1 PIGF PIK3AP1 PIK3C2A PIK3C2B PIK3C2G PIK3C3 PIK3CA PIK3CB PIK3CD PIK3CG PIK3R1 PIK3R2 PIK3R3 PIK3R4 PIK3R5 PIM1 PIN1 PKLR PKM PKN2 PKN3 PLA2G6 PLAT PLAU PLAUR PLCG1 PLCG2 PLD2 PLIN2 PLK2 PLK3 PLOD1 PLOD2 PMAIP1 PML POLI POMC POR POU5F1 PPARA PPARG PPARGC1A PPFIA4 PPIB PPM1D PPP1CC PPP1R10 PPP1R12A PPP1R3C PPP1R8 PPP2CA PPP2CB PPP2R1A PPP2R1B PPP2R2A PPP2R2B PPP2R2C PPP2R2D PPP2R3A PPP2R3C PPP2R5A PPP2R5B PPP2R5C PPP2R5D PPP2R5E PPP3R1 PPP5C PRDX1 PRDX3 PRKAA1 PRKAA2 PRKAB1 PRKACA PRKAG1 PRKCA PRKCB PRKCD PRKCE PRKCG PRKCQ PRKCZ PRKD2 PRKDC PRKG1 PRL PRLR PRMT5 PRNP PROK1 PROM1 PSEN1 PSEN2 PSMA7 PTAFR PTBP2 PTEN PTGER4 PTGES PTGIS PTGS2 PTK2 PTK2B PTPN1 PTPN11 PTPRB PTPRZ1 PTX3 PURA PXN PYGM RAC1 RACGAP1 RACK1 RAD51 RAF1 RAP1A RAP1B RAPGEF1 RAPGEF3 RASGRP1 RASGRP2 RASGRP3 RB1 RBL2 RBX1 RCHY1 RECK RELA RELB RELN RGCC RGS5 RHEB RHOA RHOB RHOC RICTOR RIGI RND3 RNF4 RNF7 ROCK1 ROR2 RORA RORB RORC ROS1 RPA1 RPS27A RPS6 RPS6KA1 RPS6KA2 RPS6KB1 RPS6KB2 RPSA RPTOR RRAGC RRAGD RRM2 RRM2B RTN4 RUNX1 RUNX2 RUNX3 RUVBL1 RWDD3 RXRA RYR1 RYR2 S100A4 S100A8 S100A9 S100B SART1 SAT2 SCAP SCD SCFD1 SCN5A SCNN1B SCNN1G SDC2 SDHB SDHD SEMA3F SEMA4D SEMA7A SENP1 SENP3 SEPTIN9 SERPINA1 SERPINA4 SERPINB5 SERPINE1 SERPINF1 SESN1 SESN2 SESN3 SETD2 SFN SFRP1 SFTPA1 SFTPB SGK1 SGK2 SGK3 SHC1 SHH SHISA5 SIAH1 SIAH2 SIM2 SIRT1 SIRT3 SIRT6 SLC11A1 SLC11A2 SLC16A1 SLC16A4 SLC16A7 SLC19A3 SLC1A5 SLC22A5 SLC25A37 SLC27A2 SLC27A4 SLC29A1 SLC29A2 SLC2A1 SLC2A3 SLC2A8 SLC31A1 SLC35H1 SLC38A1 SLC4A1 SLC6A4 SLC8A1 SLC9A1 SMAD2 SMAD3 SMAD4 SMAD7 SMAD9 SMARCA5 SMG1 SMO SNAI1 SNAI2 SNIP1 SOAT1 SOCS3 SOD1 SOD2 SOD3 SOS1 SOS2 SOST SOX9 SP1 SP3 SPHK1 SPHKAP SPINT2 SPP1 SPR SPTLC1 SQSTM1 SRC SREBF1 SRF ST8SIA1 STAT1 STAT3 STAT5A STAT5B STC1 STC2 STK11 STK24 STMN1 STRADA STUB1 SUMO1 SUV39H2 SYK TAB1 TAB2 TAGLN TAL1 TCP1 TDO2 TDRD9 TEAD4 TEK TERT TF TFF3 TFRC TGFA TGFB1 TGFB2 TGFB3 TGFBI TGFBR1 TGFBR2 TGFBR3 TGM2 TH THBS1 THBS2 THBS3 THBS4 THEM4 THPO THRB TIA1 TIAL1 TICAM1 TICAM2 TIMP2 TIMP3 TIRAP TLL1 TLR2 TLR3 TLR4 TLR6 TMEM204 TMPRSS6 TMSB4X TMTC2 TNC TNF TNFAIP3 TNFRSF11A TNFRSF13C TNFRSF1A TNFSF10 TNFSF11 TNFSF12 TNFSF13B TNFSF14 TNN TNNT1 TNR TNXB TOP2A TP53 TP53I3 TP73 TPM1 TPTE2 TRADD TRAF1 TRAF2 TRAF3 TRAF5 TRAF6 TRH TRIB3 TRIM25 TRPA1 TRPC1 TRPC6 TRPV1 TRPV4 TSC1 TSC2 TSG101 TSPAN12 TTR TUBB3 TWIST2 TXN2 TXNDC2 TXNDC5 TXNIP UBA52 UBB UBC UBE2B UBE2D1 UBE2D2 UBE2D3 UBE2I UBE2S UBQLN1 UBXN7 UCN UCN2 UCN3 UCP2 UCP3 UGDH UGP2 ULK1 ULK2 ULK3 UNC5B UQCR10 UQCRB UROS USF1 USF2 USP19 USP20 USP28 VASH1 VASP VCAM1 VCP VDAC1 VEGFA VEGFB VEGFC VHL VLDLR VMP1 VRK2 VTN VWCE VWF WARS1 WDR83 WNT1 WRN WT1 WTIP XDH XPO1 XRCC1 XRCC5 XRCC6 YBX3 YWHAB YWHAE YWHAG YWHAH YWHAQ YWHAZ YY1 ZAP70 ZEB2 ZFP36 ZFP36L1 ZMAT3 ZNF197 ZNF354A
Column: pgen.1004466.s008.xls-Sheet1-gene_name
Caption: (Table S6). Additionally, we defined an a priori candidate list of 1351 hypoxia-related genes (**Table S5**)  A priori hypoxia related gene list.(XLS)  Click here for additional data file

Paper: PMC4117439
